Paper: PMC10331425
Source: Rummagene, which extracts columns of genes from supplementary tables. Genes are given as human symbols even where the study used another organism, and not in the table's order.

Column: Table_1.xlsx-Supp_Material_5-Upregulated_Genes_In_Common_To_Global_and_Late_Recurrence_Pre-vs-Post_DEGs; Table_1.xlsx-Supp_Material_5-Unnamed_7
Caption: gene expression data (RPKM) used for validation of immune deconvolution results was obtained from **Supplementary Data**  Click here for additional data file
Genes (202): NTRK2, SRGN, CCDC68, RHOB, FHL5, POU2AF1, FAIM2, ERN1, ETS2, TRABD2B, KCNB1, FOS, CCN1, SIK1, ZBTB16, GADD45G, SLAMF6, IPCEF1, IL6ST, MGP, KLF4, SGK1, MT1A, ACKR1, MROH2B, KLF9, MT2A, CHST7, ADH1B, CLEC4E, ITK, SNTG2, KCND3, JCHAIN, IRAK3, TFPI, ABCA8, CD7, CLDN11, SERPINA3, HMGCLL1, PDK4, FKBP5, FCMR, FBXO32, F3, ADH1C, HERPUD1, NLRP6, NR2F1, RNASE4, JUN, MT1M, ITPRIP, CYP17A1, TMEM71, ALDH1A1, PLCXD3, TSHZ2, KLF15, GADD45A, ZFP36, SLC7A14, CACNA1I, C7, NFKBIZ, GNAO1, TIPARP, PRDM8, LMOD2, ANG, RASD1, KLF2, PDE1A, ABCB1, BMPER, ORM2, IL18RAP, CAVIN2, DEPP1, TNFAIP3, TMT1A, C11orf96, NR4A1, APOD, PHYHIP, RBPMS, SOCS3, SLC4A10, IL7R, F10, LINGO3, SLA, ABCA10, PHLDA1, HSD11B1, VSIR, MMP19, NIBAN1, TMEM236, SLC25A25, SPARCL1, MAFF, CLNK, FOXO1, SERPINF2, ABCA9, SLC2A4, PEAK3, CD8A, MUSK, SLC19A2, DDIT4, PRDM1, GFI1, HS3ST3B1, ANTXR2, RBMS3, RHOH, PER1, TNXB, SEZ6L, CCN2, KLF6, ACR, PDE3B, NFIL3, PID1, GPX3, GHR, ZNF831, CEBPD, DUSP5, BTG2, LONRF1, CHRD, CDO1, CLEC1A, EGR1, ZFAND5, AMPD1, IGFBP5, TACC1, GADD45B, AREG, CITED2, MAOA, PRF1, ISG20, HLF, SOCS1, TSC22D3, ACSL6, PLET1, BFSP2, CSRNP1, RLBP1, ADAMTSL4, LHFPL6, C6, JUNB, SHC2, LAMA2, RUNX3, CPM, CDKN1A, CHRDL1, PTGER2, BIRC3, OLFM1, ATP1B2, RGS2, ABLIM3, ALDH1L1, MTUS1, DYNLT4, KIAA0513, ADAMTS1, LEPR, PZP, NFKBIA, GPAT3, ABCA6, CH25H, S100B, CCDC69, IRS2, CELF2, KLRC4-KLRK1, GALNT15, IL24, IL33, TNS4, DUSP1, FOSB, ERRFI1, ELL2, SKOR1, NLRP3, EGR3, SERPINE1, SMAP2

Column: Table_1.xlsx-Supp_Material_6-Downregulated_Genes_In_Common_To_Global_and_Late_Recurrence_Pre-vs-Post_DEGs_Comparison; Table_1.xlsx-Supp_Material_6-Unnamed_7
Caption: gene expression data (RPKM) used for validation of immune deconvolution results was obtained from **Supplementary Data**  Click here for additional data file
Genes (72): PPP1R27, CDCA2, TROAP, C11orf42, GRHL2, HGFAC, SGO1, KIF14, MECOM, ZNF726, OR52W1, CIT, CHD7, PRR11, EXO1, CDC45, CCNE1, AUNIP, MAGED4B, TRIM59, CCNE2, E2F7, GBX1, HUNK, ZWINT, SGO2, CENPF, RCOR2, ACKR5, SMC4, EZH2, CDCA4, ACBD7, NPAS1, ASPM, CDC7, CENPI, CAVIN4, KIF18A, DNA2, CCDC150, PIF1, CENPE, POLQ, HJURP, HYLS1, CLVS1, H1-1, APLN, KLHL14, VAX2, CUZD1, ORC6, CHRNA3, SPC25, DCLK3, CENPO, ZNF695, XRCC2, ZNF724, CDC6, OR2B2, RIBC2, SMAD6, ESM1, FBXO5, NCAPG, FANCB, NUF2, ZNF681, RBBP8NL, DEPDC1
